Gene lists read by software from the paper's tables and supplementary files (Rummagene). Names were converted to human gene symbols, whatever the organism studied; row order is not kept.

Genes (1294): A4GNT, AADAT, AAGAB, ABCA12, ABCA9, ABCB1, ABCC4, ABHD14B, ABHD15, ABHD4, ABHD6, ABR, ACAD11, ACKR3, ACOD1, ACSS3, ACTR10, ACY1, ADAR, ADD1, ADGRF5, ADRB1, AGBL5, AGPAT1, AGXT2, AHCY, AHSA1, AIG1, AIMP2, AK3, AK4, AK7, ALDH1A1, ALDH1A2, ALDH1A3, ALDH3A2, ALG5, ALOX5AP, ALX4, AMER1, AMOTL1, AMOTL2, AMPD1, ANGPTL4, ANK1, ANK3, ANKRD45, ANO2, ANXA10, ANXA2, AOX1, AP1M1, APCS, APPL2, APTX, AQP9, AREG, ARF4, ARF5, ARF6, ARHGAP40, ARHGDIB, ARL4C, ARL5A, ARPC1A, ARPC1B, ARPC3, ARPC4, ARPP21, ARX, ASAH2, ASAP3, ASB11, ASB9, ASNSD1, ASPNAT, ATG101, ATG12, ATG9A, ATP12A, ATP13A4, ATP1B1, ATP4A, ATP5MK, ATP5PF, ATPAF2, ATRX, AVL9, B3GNT3, B3GNT4, B3GNT6, BAAT, BACE2, BAG1, BATF, BAZ2B, BBIP1, BCCIP, BCHE, BCL11B, BCL2L1, BCLAF3, BDKRB2, BECN1, BEGAIN, BICDL2, BLOC1S2, BMP3, BMPR2, BNC1, BOP1, BORCS5, BORCS8-MEF2B, BPTF, BRAF, BRCA2, BRI3BP, BTBD6, BTF3, BTG1, BTN3A3, BTNL8, BYSL, C12orf43, C15orf40, C17orf114, C18orf32, C19orf44, C1QBP, C1orf50, C2orf42, C3, C5, C5orf63, C6, C9, CA10, CA14, CABP1, CACNB4, CADM2, CALB2, CALCR, CALD1, CALM1, CAPN1, CAPN12, CAPN9, CARMIL3, CASP2, CASP3, CASP7, CAST, CASTOR1, CAV2, CAVIN1, CBLN2, CCDC167, CCDC170, CCK, CCN6, CCNB1, CCNG2, CCNQ, CCR8, CCRL2, CCSER1, CD47, CD79A, CD81, CD82, CDC14B, CDCA4, CDCA7, CDH1, CDH10, CDH2, CDKL4, CDKL5, CELA3B, CELF1, CES5A, CFAP70, CFDP1, CFI, CHCHD4, CHD7, CHIA, CHLSN, CIAO2B, CIART, CIBAR1, CIMAP1A, CIP2A, CISD1, CISD3, CIZ1, CKS2, CLCN5, CLCNKA, CLDN1, CLDN11, CLDN15, CLDN18, CLEC18B, CLIC6, CLIP3, CLMN, CLPP, CLTA, CMBL, CMKLR1, CMPK2, CMTM7, CNDP1, CNIH4, CNMD, CNNM2, CNOT6L, COCH, COL17A1, COL25A1, COL4A5, COLGALT1, COMT, COQ5, COQ8A, COTL1, COX7A2, COXFA4L2, CPB1, CPB2, CPE, CPM, CPZ, CRABP1, CRB2, CREM, CRISP3, CRISPLD2, CRYGB, CSDE1, CSNK2A2, CSNK2B, CSRP2, CTH, CTNND2, CTPS1, CTSC, CTSF, CTU2, CTXN3, CXCR1, CYB5A, CYB5R3, CYP1A1, CYP26B1, CYP27A1, CYP27B1, CYP2C18, CYP2C19, CYP2J2, CYP4F22, CYP51A1, CYP8B1, DAO, DAPP1, DBF4, DBR1, DCAF7, DCP1B, DCT, DCTN5, DDA1, DDT, DDX11, DDX17, DDX18, DDX54, DDX55, DDX60, DENND2A, DERL1, DESI1, DGCR6, DGKA, DGKB, DHPS, DHRS7, DHX37, DIPK1A, DIRAS2, DLG2, DLGAP3, DMRT1, DMTN, DNAH14, DNAJA1, DNAJC22, DND1, DOCK5, DOK3, DPF1, DPH2, DPH6, DSC1, DST, DTD2, DTX3L, DUSP21, DUSP3, DUSP5, DUT, DVL3, DYNAP, DYNLL1, DYNLL2, DYNLT5, EAF2, EARS2, ECI2, EDN3, EDNRB, EEF1AKMT2, EEF1AKMT4, EEF1B2, EEIG1, EGF, EGFR, EHD2, EIF2AK2, EIF3F, EIF4A2, EIF4E2, EIF4G1, EIF4H, EIF5A2, EIPR1, ELAVL3, ELN, ELOC, ELOF1, ELOVL2, ELOVL6, EMC10, EME1, EMG1, ENC1, ENPP1, ENPP7, ENTPD2, ENTPD5, EPHA4, EPHA5, EPHX3, EPSTI1, ERF, ERGIC2, ERH, ERICH3, ERN2, ESM1, ESRP1, ETFA, EVPL, EXOSC7, EXTL2, F2, FABP1, FABP4, FADS1, FADS2, FAIM2, FAM107B, FAM151B, FAM177A1, FASTKD1, FAU, FBL, FBP1, FBXL16, FBXL20, FBXO2, FBXO3, FCF1, FCGBP, FCN2, FDX1, FER1L6, FHIP1A, FIP1L1, FKBP8, FLOT2, FMC1, FMO4, FNDC9, FOXA1, FOXP4, FOXQ1, FREM2, FRRS1, FUT2, FXYD1, FXYD2, FYN, FZD2, G2E3, G6PC1, GAD1, GAD2, GAL, GAL3ST1, GALNT5, GALNT6, GALR2, GAMT, GAPDH, GATA4, GATA5, GATAD2B, GBP2, GCHFR, GCK, GDA, GEM, GET4, GGT5, GGT7, GJA1, GJB5, GK, GLI2, GLO1, GLOD5, GLRX5, GLTP, GLUL, GMPS, GNA11, GNAZ, GNB1L, GNB5, GNG2, GNL3L, GNPDA1, GPC3, GPM6A, GPR4, GPR68, GPR85, GPRC5A, GPX1, GPX4, GRAP, GRHL1, GRHPR, GRIA4, GRIK2, GRK3, GRK5, GRM5, GRXCR2, GSDMA, GSTO1, GSTT2B, GTF3C2, GUK1, GYG1, H4C8, HAO2, HBA2, HBP1, HBZ, HCCS, HERC4, HERC6, HGFAC, HHAT, HINT1, HLA-DPB1, HMGB1, HMGCS1, HMOX1, HMOX2, HNF4A, HNF4G, HOPX, HPD, HPRT1, HRH2, HSD17B12, HSD17B4, HSP90AA1, HTR4, HVCN1, IDUA, IFIT1, IFIT2, IGDCC4, IGFBP4, IGFBPL1, IL15, IMMP1L, ING3, INHBC, INO80C, INS, INTS13, INTS7, IPO9, ISCA1, ISCU, ISYNA1, ITIH3, ITK, ITLN2, ITPA, ITSN2, JADE3, JCHAIN, JMJD7, KCNG1, KCNIP4, KCNJ15, KCNJ4, KCNJ9, KCNK1, KCNK2, KCTD10, KIAA1191, KIAA1328, KIF13A, KIF23, KIF3A, KIRREL1, KLF12, KLF13, KLF6, KLHDC4, KLHL14, KLHL22, KLHL26, KLHL35, KLHL4, KLK14, KRIT1, KRT18, KRT19, KRT222, KRT8, KYAT1, LAMTOR3, LAMTOR5, LARGE1, LCMT1, LCN15, LDB2, LEPROT, LGR5, LHX9, LIG1, LIG4, LINGO1, LNPEP, LONRF3, LPAR6, LPCAT4, LRFN5, LRP6, LRRC14, LRRC14B, LRRC30, LRRC31, LRRC3B, LRRC4C, LRRC72, LRRC8A, LRRC8C, LRRFIP2, LRRN1, LRRTM4, LSM3, LSS, LYPD1, MAEA, MAIP1, MAK16, MALT1, MANBAL, MAP2, MAP3K15, MAP7, MAPK13, MAPK8IP2, MAPKAPK3, MAPT, MARCHF2, MARS1, MAST1, MAT1A, MAT2A, MC5R, MCAT, MCHR1, MCOLN2, MED18, MEIOC, MEIS1, MELTF, METAP1, METTL1, METTL23, METTL6, MEX3A, MFAP4, MFGE8, MFSD12, MGST3, MICOS10, MIX23, MLX, MMGT1, MMP11, MMP13, MMP28, MMP3, MOB2, MOB4, MOCS2, MOGAT3, MORF4L2, MOV10, MPHOSPH6, MPV17L, MRPL24, MRPL41, MRPL43, MRPS11, MRPS12, MRPS25, MRPS33, MRTO4, MSI2, MSRA, MSX1, MT1F, MTERF2, MTERF3, MTFP1, MTRF1L, MTSS2, MTTP, MUC2, MUC4, MUC5AC, MUC6, MVD, MX1, MXRA8, MYCN, MYD88, MYH1, MYH4, MYL6, MYO1D, MYO1E, MYRF, MYRFL, MYT1L, N4BP1, NAA15, NAA38, NACA, NAT8, NATD1, NBL1, NBR1, NCAM2, NCKAP5L, NDRG3, NDST3, NDUFB10, NDUFB7, NDUFB8, NDUFS4, NELL1, NEO1, NETO1, NEU4, NF1, NFKB2, NGDN, NGF, NHP2, NID1, NIPAL2, NLE1, NMD3, NMUR1, NOC3L, NOP2, NOP58, NOS1, NPAS4, NPBWR2, NPL, NPTX2, NPY5R, NR2C2AP, NR2E1, NR2F1, NR5A2, NRDC, NRXN1, NSD1, NSDHL, NSUN2, NSUN4, NT5C2, NTMT2, NTPCR, NTRK3, NUAK2, NUP160, NUP88, NUTF2, OGFR, OLFML2A, OMG, ONECUT1, ONECUT2, OPCML, OR11A1, OR11G2, OR14J1, OR8J3, OSBP2, OSBPL1A, OSGIN1, OSTC, OSTF1, OTOF, OTUD1, PAFAH1B3, PAFAH2, PAK1IP1, PALS1, PAM, PAPPA2, PAPSS2, PARD6B, PARP12, PARP14, PARP3, PATZ1, PAX6, PBX1, PCDH11Y, PCDH17, PCDH19, PCDH7, PCDHGC5, PCED1A, PCGF1, PCK1, PCM1, PCMTD1, PCMTD2, PCNA, PCOLCE, PCSK2, PDCD10, PDCD11, PDCD4, PDE3B, PDE4C, PDE4DIP, PDF, PDIA3, PDIK1L, PDILT, PDX1, PEMT, PENK, PER3, PEX14, PEX19, PGAM1, PGPEP1, PHACTR3, PHB1, PHYHD1, PIAS1, PIGH, PIGM, PIK3C2A, PIK3CD, PIK3R3, PIR, PITPNA, PITX1, PKP3, PLA2G12B, PLAG1, PLCB3, PLCXD2, PLD1, PLEKHA3, PLEKHG7, PLEKHJ1, PLET1, PLPP5, PLPPR4, PLSCR1, PLXDC1, PNMA6F, PNPLA2, PNRC2, PODXL, POLG2, POLR1D, POLR1E, POLR2E, POLR2I, POLR2K, POLR2L, POMC, POU3F2, PPAN, PPFIBP1, PPFIBP2, PPID, PPIP5K2, PPL, PPM1E, PPM1L, PPP1R14B, PPP1R17, PPP1R1B, PQBP1, PRDM12, PRDM15, PRDX1, PRDX3, PREPL, PRKAG3, PRKCA, PRKCD, PRKCQ, PRLHR, PRMT1, PRMT3, PRODH, PRSS1, PRSS12, PRXL2A, PRXL2C, PSAP, PSAT1, PSMB2, PSMD8, PSMG4, PSPH, PTEN, PTER, PTGR2, PTRH2, PTTG1IP, PUS7, PYCR3, PYGB, QDPR, QSOX2, RAB18, RAB20, RAB37, RAB5B, RAB6B, RABIF, RAC2, RACK1, RAD51D, RALY, RANBP9, RANGRF, RAPGEF3, RARS2, RASD2, RASGRP3, RASL10B, RASSF6, RAVER1, RBM11, RBM12, RBM41, RBM42, RBMS2, RBX1, RC3H2, RCC1, RCOR1, RDH10, RDH16, REEP5, RENBP, RETNLB, RFT1, RFX6, RGCC, RGL2, RGN, RGS16, RGS4, RHBDD3, RHOBTB1, RIGI, RIMBP2, RLIM, RLN3, RNF128, RNF152, RNF170, RNF31, RNF34, RNF41, RNLS, RNPEP, ROBO2, RORB, RPH3AL, RPL10, RPL15, RPL23, RPL26L1, RPL7, RPP14, RPS12, RPS15, RPS2, RPS20, RPS6, RPS9, RPSA, RRP1B, RRP9, RRS1, RSL24D1, RSPH1, RTKN2, RTN4RL1, RTTN, RUVBL1, RWDD1, RWDD4, S1PR1, SACK1D, SACK1H, SACS, SALL2, SAMD4A, SAMD9L, SAP30, SAP30L, SARNP, SASH3, SAT1, SC5D, SCAP, SCARB2, SCD5, SCEL, SCNN1G, SCTR, SDF2, SDHAF2, SDSL, SEC14L2, SEC24A, SEC24B, SEL1L3, SELENOP, SELENOT, SEMA3D, SEMA3F, SEMA6A, SEPHS2, SERPINA7, SERPINB2, SERPINB8, SERPINH1, SESN3, SETX, SFR1, SFTPC, SGIP1, SHOC1, SHPRH, SHQ1, SIDT1, SIRT5, SLC10A2, SLC10A3, SLC10A4, SLC12A1, SLC12A5, SLC13A4, SLC15A2, SLC16A10, SLC16A12, SLC18A1, SLC18A2, SLC19A1, SLC1A3, SLC24A4, SLC25A1, SLC25A15, SLC25A26, SLC25A29, SLC25A45, SLC26A2, SLC26A9, SLC2A1, SLC2A11, SLC2A2, SLC2A8, SLC2A9, SLC30A1, SLC32A1, SLC34A2, SLC35E2B, SLC35F4, SLC38A3, SLC38A4, SLC3A1, SLC40A1, SLC49A4, SLC4A1, SLC5A1, SLC5A11, SLC5A2, SLC68A1, SLC6A1, SLC6A15, SLC6A19, SLC7A2, SLC7A5, SLC7A7, SLCO1A2, SLCO1C1, SLCO2B1, SMAD1, SMIM15, SMIM7, SMYD1, SNCB, SNU13, SNX2, SNX27, SOCS5, SOSTDC1, SOWAHD, SOX1, SP3, SPACA9, SPATA17, SPMIP7, SPPL2A, SPPL3, SPTB, SPTBN1, SQSTM1, SRI, SRM, SRRM3, SRSF9, SS18L2, SSNA1, SSR4, SST, SSTR2, SSTR4, ST6GALNAC1, STAG2, STAT1, STAT2, STEAP3, STK25, STK35, STN1, STRIP1, STRN, STX2, SULT6B1, SUMO3, SYK, SYNGR2, SYNPO2L, TAF10, TAL1, TAL2, TAMM41, TAPT1, TARBP2, TAS2R1, TAS2R3, TBC1D1, TBC1D20, TBCB, TBL3, TBX5, TCEA2, TCERG1L, TCF4, TCIM, TCP11L2, TDRD7, TEF, TEFM, TEKT3, TENM3, TENT5C, TESC, TEX30, TF, TFEC, TGIF2, TGM5, TGOLN2, THBS1, THBS4, THOC7, THSD4, TIMCC, TIMM10, TIMM21, TIMM22, TIMM50, TIPE3, TM2D1, TM4SF20, TMC3, TMED3, TMEM101, TMEM116, TMEM132B, TMEM184B, TMEM196, TMEM198, TMEM200A, TMEM214, TMEM222, TMEM250, TMEM37, TMEM45B, TMEM86A, TMPRSS13, TMPRSS2, TMSB4X, TMT1A, TNFAIP8, TNFRSF6B, TNNC1, TOR2A, TOR3A, TP53, TPD52, TRAF1, TRAFD1, TRARG1, TRDMT1, TREX2, TRIM11, TRIM25, TRIM4, TRIM41, TRIM50, TRIM60, TRIM65, TRIM9, TRMT1, TRMT10C, TRMT2A, TRMT61A, TRMT61B, TRNT1, TRPM8, TRPV6, TSC22D3, TSHZ3, TSPAN1, TSPAN17, TSPOAP1, TSR1, TST, TTC39B, TTC4, TTI1, TTN, TTPA, TUBA1B, TUBE1, TUSC2, TWSG1, TYR, UBC, UBE2B, UBE2D1, UBE2G1, UBE2G2, UBE2H, UBR2, UBXN7, UCHL3, UCK2, UCP2, UCP3, UFC1, UGT1A6, ULK3, UMODL1, UNC80, UPP2, UQCRH, URB2, URGCP, USP16, USP17L12, USP18, USP9X, UTP15, UTP18, UTP4, UTP6, UTS2R, VAMP3, VAMP4, VENTX, VGLL1, VIPR1, VNN1, VPS13C, VPS36, VRK1, VRK2, VWA5A, VWF, WASHC2A, WDR12, WDR26, WDR36, WDR38, WDR4, WDR74, WDR75, WDR83OS, WNT3, WNT6, WSB1, WWC2, XAF1, XIAP, XKR9, XPNPEP3, YBEY, ZAN, ZC3H12B, ZC3H6, ZEB2, ZFAND2A, ZFHX3, ZFP30, ZFP36L2, ZFPM1, ZFTA, ZIC1, ZIC4, ZIC5, ZMAT5, ZNF148, ZNF180, ZNF277, ZNF283, ZNF292, ZNF33B, ZNF362, ZNF574, ZNF587, ZNF622, ZNF703, ZNF706, ZNF770, ZNF84, ZNFX1, ZNHIT3
Column: pgen.1011992.s002.xlsx-Sheet1-Unnamed_8

Genes (1875): A2ML1, A4GNT, AADAT, AAGAB, ABCA12, ABCA9, ABCB1, ABCC4, ABCG2, ABHD14B, ABHD15, ABHD4, ABHD6, ABI2, ABLIM2, ABO, ABR, ACER2, ACKR3, ACLY, ACOD1, ACSS2, ACSS3, ACTR10, ACTR8, ACY1, ADA2, ADGRF5, ADGRG2, ADGRV1, ADRA2C, AFF2, AGBL5, AGFG1, AGPAT1, AGXT2, AHSA1, AIG1, AIMP2, AK3, AK4, AK7, AKAP11, AKR1C1, AKR1D1, ALAS2, ALB, ALDH1A2, ALDH1A3, ALDOC, ALG3, ALG5, ALKBH2, ALKBH8, ALOX15B, ALOX5AP, ALPK3, AMBP, AMOTL1, AMPD1, AMPD3, ANAPC16, ANGPTL4, ANK1, ANK3, ANKRD28, ANKRD45, ANKRD9, ANKS6, ANXA10, ANXA2, AOC1, AOC3, AOX1, AP1M1, AP2M1, APBB1, APOA4, APOOL, APTX, AQP9, AR, AREG, ARF4, ARF6, ARFRP1, ARHGAP10, ARHGAP15, ARHGAP24, ARHGAP44, ARHGAP8, ARHGEF1, ARHGEF5, ARL5A, ARMC3, ARMC8, ARPC1A, ARPC1B, ARPC3, ARPC4, ARPC5, ARPIN, ARPP19, ARPP21, ARRDC1, ARX, ASAP3, ASB11, ASB9, ASF1A, ASNSD1, ASPNAT, ATAT1, ATF5, ATG12, ATG2A, ATG2B, ATG9A, ATOSB, ATP12A, ATP13A4, ATP4A, ATP5MK, ATP6V1G1, ATP7A, ATPAF2, ATR, ATRX, AVL9, B3GALNT2, B3GAT2, B3GNT4, B3GNT6, BAAT, BACE2, BACH1, BATF, BAZ2B, BBIP1, BBS5, BCCIP, BCHE, BCL11B, BCL2L1, BCLAF3, BCR, BDKRB2, BECN1, BEST1, BHLHE23, BICDL2, BLTP1, BMF, BMP3, BMPR1B, BMPR2, BNC1, BNIP3, BOP1, BORCS5, BORCS8-MEF2B, BPTF, BRCA2, BRD10, BRI3BP, BRK1, BRWD3, BSG, BTBD19, BTBD2, BTBD6, BTG1, BTN3A1, BTN3A3, BTNL8, BYSL, C11orf58, C12orf43, C12orf57, C17orf114, C18orf32, C19orf44, C1D, C1GALT1, C1QBP, C1orf174, C1orf50, C2orf42, C3, C5, C5orf63, C6, C8A, C8B, C9, CA10, CA14, CABIN1, CACNA1E, CACYBP, CAD, CADM1, CADM2, CALD1, CALM1, CAND2, CAPN12, CAPN5, CAPN9, CARMIL3, CARNMT1, CASP2, CASP3, CASP7, CASP9, CAST, CASTOR1, CAV2, CAV3, CAVIN1, CBLC, CBLN2, CCDC12, CCDC167, CCL21, CCN3, CCN6, CCNB1, CCNQ, CCNYL1, CCPG1, CCR8, CCRL2, CCSER1, CCZ1, CD247, CD44, CD81, CD82, CDC14B, CDC20, CDC42, CDC42SE2, CDCA4, CDH1, CDH18, CDH6, CDIP1, CDK1, CDK2, CDK2AP2, CDK5RAP3, CDKL4, CDKL5, CEBPE, CEBPZOS, CELA1, CELF1, CEP43, CES5A, CFAP44, CFAP70, CFB, CFDP1, CFHR1, CFI, CHCHD2, CHCHD4, CHGB, CHIA, CHKA, CHLSN, CHMP3, CHRAC1, CIAO2A, CIAO2B, CIART, CIBAR1, CIMAP1A, CIP2A, CISD1, CISD3, CISH, CIZ1, CKAP2, CKLF, CKS2, CLCN5, CLDN1, CLDN10, CLDN11, CLDN14, CLEC18B, CLEC2D, CLIC3, CLIC6, CLIP3, CLPP, CLSTN3, CLTA, CMBL, CMKLR1, CMPK2, CMSS1, CMTR1, CNIH4, CNMD, CNOT6L, CNPY1, CNTNAP3, COBLL1, COLGALT1, COMT, COPZ1, COQ10A, COQ5, COQ8A, CORO2B, COTL1, COX5B, COX7A2, COXFA4L2, CP, CPB1, CPB2, CPEB3, CPM, CPTP, CPZ, CRABP1, CRADD, CREBRF, CRELD2, CREM, CRIPT, CRISP3, CRISPLD2, CRTAM, CRYBA4, CRYGB, CSNK2A2, CSNK2B, CSRP2, CTDSPL2, CTH, CTNNA1, CTPS1, CTSB, CTSC, CTSF, CTSL, CTU2, CUEDC1, CXCR1, CXCR2, CYB5A, CYB5D1, CYCS, CYP1A1, CYP26B1, CYP27A1, CYP27B1, CYP2C18, CYP2C8, CYP2J2, CYP2U1, CYP4B1, CYP4F22, CYP51A1, CYP7A1, DAD1, DAO, DAPP1, DAZL, DBN1, DBR1, DCAF7, DCAKD, DCTN5, DDA1, DDB2, DDT, DDX11, DDX17, DDX18, DDX25, DDX47, DDX52, DDX54, DDX55, DENND2A, DENND6A, DGCR6, DGKA, DHDDS, DHPS, DHRS7, DHRS7B, DHRS9, DHX32, DHX37, DIMT1, DIPK1A, DIRAS2, DKC1, DMRT1, DMTN, DNAAF5, DNAJA1, DNAJB4, DNAJC15, DNAJC19, DNAJC2, DNAJC22, DNAL1, DNAL4, DNASE1L3, DNASE2, DND1, DOCK5, DOK3, DPH2, DRC9, DRD2, DTX3L, DTYMK, DUS4L, DUSP3, DUSP5, DUT, DVL2, DYNAP, DYNC1LI2, DYNLL1, DYNLL2, DYNLRB2, DYNLT5, DZIP1, E2F4, EAF2, EARS2, EBNA1BP2, EBP, ECHDC2, ECI2, ECT2, EDN3, EEF1AKMT2, EEF1AKMT4, EFR3B, EGF, EGFR, EHD2, EIF1AD, EIF1B, EIF2AK2, EIF2D, EIF3F, EIF4A2, EIF4E2, EIF4ENIF1, EIF4G1, EIF4H, EIF5A2, ELAVL3, ELL, ELN, ELOC, ELOF1, ELOVL5, ELOVL6, EMC10, EMC4, EMC8, EME1, EMG1, ENC1, ENPP1, ENTPD2, ENTPD5, EPHA3, EPHA4, EPHB3, EPHX3, EPSTI1, ERF, ERGIC2, ERH, ERICH3, ERN2, ESM1, ESRP1, ETFA, EVPL, EVX2, EXD2, EXOSC2, EXOSC6, EXOSC7, EXT2, EXTL2, F10, F2, FABP1, FABP4, FADS1, FADS2, FAIM, FAIM2, FAM107B, FAM135A, FAM151B, FAM177A1, FAM241B, FAM32A, FAM3D, FANCM, FARSA, FASN, FASTKD1, FASTKD4, FAT1, FBL, FBXL15, FBXL20, FBXO25, FBXO3, FBXO31, FBXO7, FCF1, FCGBP, FCN2, FCRL3, FDX1, FGA, FGB, FGG, FHIP1A, FHIP2A, FIG4, FIS1, FKBP1B, FKBP4, FKBP6, FKBP8, FLCN, FLOT1, FLOT2, FMC1, FMO4, FMOD, FNDC4, FOXA1, FOXA2, FOXE1, FOXN4, FOXP2, FOXP4, FOXQ1, FREM2, FRRS1, FRS2, FSIP1, FSIP2, FTCD, FTCDNL1, FUBP1, FUNDC1, FUT7, FXYD1, FXYD2, FYN, FZD2, G2E3, G6PC1, GAB3, GABARAPL2, GABBR2, GAD1, GAD2, GAL3ST1, GALNT10, GALNT15, GALNT5, GALNT6, GALNTL6, GALR2, GAP43, GARS1, GATA4, GATA5, GATAD2A, GATAD2B, GATD3, GCG, GCHFR, GCN1, GDA, GDPD2, GEM, GET4, GGT7, GJA1, GJB3, GK, GLI2, GLIS3, GLO1, GLOD5, GLP2R, GLRX5, GLT8D2, GLTP, GLUL, GLYCTK, GMNC, GMPR2, GMPS, GNAI1, GNB1L, GNB5, GNG2, GNG5, GNL3L, GNPAT, GNPDA1, GOLIM4, GOLPH3, GPA33, GPC3, GPM6A, GPR141, GPR180, GPR4, GPR65, GPR68, GPR85, GPX1, GRB7, GRHL1, GRHL3, GRHPR, GRIA4, GRIK2, GRIN3A, GRK3, GRXCR2, GSDMA, GSTT2B, GTF2F1, GTF2IRD1, GTF3C2, GTSF1, GUK1, GYS2, H1-4, H3C13, H4C8, HACE1, HADHA, HAPSTR1, HBA2, HBP1, HCCS, HDAC1, HEBP2, HERC4, HERC6, HEXD, HGSNAT, HIGD2A, HINT1, HIPK2, HMG20A, HMGB1, HMGCS1, HMOX1, HMOX2, HNF1A, HNF4A, HNF4G, HOMER2, HOPX, HOXA11, HOXD3, HPCAL4, HPD, HPRT1, HPS4, HPX, HRC, HRH2, HS3ST1, HSBP1, HSD17B12, HSD17B4, HSP90AA1, HSPA14, HTN3, HTR4, HVCN1, ICA1, ID2, IDH2, IDO2, IDUA, IER3IP1, IFFO1, IFIT1, IFIT2, IFRD1, IFT46, IFT88, IGDCC4, IGF2BP3, IGFBP4, IGLON5, IL17A, ING3, INHBC, INPP5J, INSIG1, INSIG2, INSYN1, INTS11, INTS13, IPO4, IPO9, IRF8, IRS1, IRS2, IRX3, ISCA1, ISCU, ISYNA1, ITGAM, ITGB3, ITIH2, ITIH3, ITLN2, ITM2A, ITPA, ITPKB, IWS1, JCHAIN, JMJD7, KBTBD12, KCNF1, KCNG1, KCNIP4, KCNJ15, KCNJ4, KCNJ9, KCNK1, KCNK2, KCNK3, KCNN3, KCNT1, KCTD10, KDM5A, KHDRBS3, KIAA0319L, KIAA1191, KIAA1328, KIAA1958, KIF13B, KIF23, KIF3A, KIF9, KLF12, KLF13, KLHDC4, KLHL14, KLHL22, KLHL24, KLHL26, KLHL29, KLHL4, KLK11, KLK14, KPNA2, KPNA6, KRIT1, KRR1, KRT15, KRT18, KRT19, KRT222, KRT24, KRT5, KRT8, KTN1, KYAT1, LACC1, LAMTOR3, LAMTOR5, LARGE1, LARP4, LATS1, LATS2, LBH, LBR, LCN15, LDB2, LEPROT, LHX2, LHX9, LILRB1, LIMK2, LIN7C, LINGO1, LIX1L, LNPEP, LNX1, LONRF3, LPAR6, LPCAT4, LPL, LRP10, LRP2, LRP2BP, LRP6, LRRC1, LRRC14B, LRRC18, LRRC30, LRRC31, LRRC59, LRRC72, LRRC8A, LRRC8C, LRRFIP2, LRRTM3, LSM1, LSM3, LSM8, LSS, LTF, LTV1, LYAR, LYPD1, LYRM7, LYZ, LZTFL1, MAB21L3, MAEA, MAF1, MAFK, MAIP1, MAK16, MAL2, MALSU1, MALT1, MANBAL, MAP1LC3B, MAP2, MAP7, MAPK1, MAPK13, MAPK14, MAPK4, MAPKAPK3, MAPRE2, MARCHF2, MARCHF3, MARS1, MAT1A, MAT2A, MBOAT1, MBP, MC5R, MCAT, MCOLN2, MCRS1, MCU, MDN1, MED18, MEFV, MEIS1, MELTF, METTL1, METTL14, METTL17, METTL23, METTL6, MFAP3, MFAP4, MFGE8, MFSD12, MGAT2, MGLL, MGME1, MGST3, MICALL1, MICOS10, MIEN1, MIX23, MKKS, MKRN1, MLX, MMAA, MMGT1, MMP11, MMP17, MMP27, MMP28, MOB2, MOB4, MOCS2, MOGAT3, MORF4L2, MORN3, MOSPD1, MOV10, MPDZ, MPHOSPH10, MPHOSPH6, MPST, MPV17L, MRC2, MRM2, MRPL17, MRPL24, MRPL32, MRPL35, MRPL41, MRPL43, MRPS11, MRPS12, MRPS17, MRPS25, MRPS33, MRTO4, MSI2, MSRA, MSX1, MT1F, MTCH2, MTERF2, MTERF3, MTFP1, MTG1, MTHFR, MTO1, MTR, MTRR, MTSS2, MTTP, MUC2, MUC4, MUC5AC, MUC6, MVD, MVK, MX1, MXD3, MXD4, MXRA8, MYADM, MYBL2, MYCBP2, MYCL, MYCN, MYH4, MYL2, MYL3, MYL4, MYL6, MYO1D, MYOM2, MYT1L, N4BP1, NAA38, NAT8, NATD1, NBL1, NBR1, NCAM2, NCAN, NCDN, NCK1, NCKAP5L, NCLN, NDC1, NDE1, NDEL1, NDRG1, NDRG3, NDST1, NDST3, NDUFA13, NDUFB10, NDUFB7, NDUFB8, NDUFS3, NDUFS4, NEB, NECTIN4, NEDD9, NELL1, NET1, NEU4, NEURL1, NEURL1B, NEUROD1, NFIL3, NFKB1, NFKB2, NGDN, NGF, NHP2, NID1, NIFK, NIP7, NIPAL2, NLE1, NLK, NMD3, NMNAT2, NMUR1, NOC2L, NOC3L, NOL11, NOM1, NOP14, NOP2, NOP56, NOP58, NOS1, NPL, NR1D2, NR1I2, NR2F1, NR3C1, NR5A2, NREP, NRXN1, NSD1, NSDHL, NSF, NSFL1C, NSRP1, NSUN2, NSUN4, NT5C1A, NT5C2, NTMT2, NTPCR, NUAK2, NUCB1, NUF2, NUFIP1, NUFIP2, NUMBL, NUP107, NUP133, NUP160, NUP37, NUP54, NUP88, NUTF2, NXPE3, OCM, OCM2, OGFOD1, OGFR, OIT3, OMG, ONECUT1, OPCML, OR11A1, OR11G2, OR8J3, ORC5, OSBP2, OSBPL1A, OSBPL9, OSTC, OSTF1, OTC, OTOF, OTUB2, OTUD1, OTUD4, OXNAD1, OXR1, P2RX6, PABPC4, PADI2, PAFAH1B3, PAICS, PAK1IP1, PALM2AKAP2, PALS1, PAM, PAPPA2, PAPSS2, PAQR7, PARD6B, PARD6G, PARP12, PARP14, PARP3, PARPBP, PATZ1, PAX6, PBX3, PCBP4, PCDH11Y, PCDH17, PCDH19, PCDH7, PCDHGA10, PCED1A, PCGF1, PCK1, PCLO, PCM1, PCMTD1, PCMTD2, PCNA, PCOLCE, PCSK9, PDCD10, PDCD11, PDCD4, PDE1A, PDF, PDHB, PDIA3, PDIA6, PDIK1L, PDLIM3, PDPK1, PDX1, PDZK1, PDZRN3, PELP1, PEMT, PENK, PER3, PES1, PEX14, PEX19, PFKFB1, PFKFB4, PGAM1, PGAP2, PGK1, PGPEP1, PHB1, PHC1, PHF13, PHGDH, PHTF1, PHYHD1, PIGF, PIGH, PIGM, PIK3C2A, PIK3CD, PIK3R1, PIK3R3, PIP4P1, PISD, PITPNA, PITPNC1, PITX1, PLA2G12B, PLA2G6, PLAAT1, PLAAT3, PLAG1, PLCB3, PLCL2, PLCXD2, PLD1, PLEKHA3, PLEKHG1, PLEKHG7, PLEKHJ1, PLET1, PLSCR1, PLSCR2, PLXDC1, PLXNA4, PMCH, PMP22, PNISR, PNMA6F, PNPLA2, PNPT1, PNRC2, POLG2, POLR1A, POLR1C, POLR1D, POLR1E, POLR1F, POLR2D, POLR2E, POLR2I, POLR2K, POLR2L, POLR3K, POMC, POPDC2, POU3F2, PPAN, PPDPFL, PPFIBP1, PPFIBP2, PPID, PPIP5K2, PPL, PPM1E, PPM1H, PPP1R13B, PPP1R14B, PPP1R15B, PPP1R16B, PPP1R17, PPP1R1B, PPP5C, PQBP1, PRC1, PRDM15, PRDX1, PRDX3, PRELID1, PRELID3B, PREPL, PRKAG2, PRKAG3, PRKCD, PRKCQ, PRKD1, PRKN, PRLHR, PRMT1, PRMT3, PRMT5, PRODH, PRPF38A, PRPF39, PRPH2, PRR35, PRSS12, PRSS27, PRXL2A, PRXL2C, PSAT1, PSMA4, PSMB2, PSMB8, PSMD10, PSMD8, PSME4, PSMG4, PSPH, PTCH2, PTEN, PTER, PTGR2, PTK2B, PTPN23, PTPRT, PTPRU, PTRH1, PTRH2, PTTG1IP, PUS7, PVALB, PYCR2, PZP, QDPR, QSOX2, QTRT1, RAB11B, RAB18, RAB20, RAB23, RAB37, RAB40B, RAB5B, RAB5IF, RAB7A, RABIF, RAD23B, RAD51D, RALGPS2, RALY, RANBP1, RANBP3L, RANBP9, RANGRF, RAPGEF3, RARS2, RASGRP1, RASGRP3, RASL10B, RASSF4, RASSF6, RASSF7, RBM11, RBM12, RBMS2, RBP4, RBSN, RBX1, RC3H2, RCC1, RCC2, RCN1, RCOR1, RDH10, RDH16, REEP5, REN, RENBP, REPS2, RETNLB, REXO4, RFC5, RFLNA, RFT1, RFX1, RFX6, RGCC, RGL2, RGMA, RGN, RGP1, RGS16, RGS4, RHBDD3, RHBDL2, RHBDL3, RHOBTB1, RHOBTB2, RHOV, RIF1, RIOX1, RLIM, RMND5A, RNF128, RNF13, RNF138, RNF141, RNF152, RNF170, RNF185, RNF216, RNF223, RNF228, RNF31, RNF34, RNF38, RNLS, RNMT, ROBO2, ROMO1, RORB, RP9, RPF1, RPH3AL, RPL10, RPL15, RPL35A, RPP14, RPS15, RPS9, RPSA, RPUSD2, RRBP1, RRP1, RRP1B, RRP7A, RRP9, RRS1, RSL1D1, RSL24D1, RSPH1, RTKN2, RTN4IP1, RTRAF, RTTN, RUFY3, RUNX2, RUVBL1, RUVBL2, RWDD1, RWDD4, S100A16, S1PR1, SACK1D, SACS, SAMD7, SAMD9L, SAP30L, SARAF, SASH3, SAT1, SAV1, SC5D, SCAMP5, SCD5, SCEL, SCGN, SCN9A, SCNN1G, SCOC, SDAD1, SDF2, SDHAF2, SEC11A, SEC24B, SEC24C, SEL1L3, SELENOF, SELENOP, SELENOT, SEMA3F, SEMA4B, SEMA6A, SEPHS2, SERF2, SERINC1, SERP1, SERPINA1, SERPINA3, SERPINA7, SERPINB8, SERPINH1, SESN3, SF3B3, SFR1, SFRP4, SFT2D2, SGCE, SGK2, SGSH, SGSM3, SH2B1, SH3PXD2B, SHBG, SHISA6, SHOC2, SHOX, SHQ1, SIK1, SIRT5, SKIL, SLA, SLC10A2, SLC10A4, SLC10A7, SLC12A5, SLC13A1, SLC13A4, SLC15A2, SLC16A1, SLC16A12, SLC16A7, SLC19A1, SLC1A3, SLC22A24, SLC22A8, SLC23A3, SLC24A4, SLC25A1, SLC25A15, SLC25A26, SLC25A29, SLC25A3, SLC25A43, SLC25A45, SLC26A2, SLC26A9, SLC28A3, SLC2A1, SLC2A11, SLC2A2, SLC2A8, SLC2A9, SLC30A1, SLC31A1, SLC34A2, SLC35D1, SLC35F4, SLC36A3, SLC38A3, SLC38A6, SLC38A9, SLC3A1, SLC40A1, SLC49A4, SLC4A1, SLC4A4, SLC4A7, SLC5A1, SLC5A11, SLC5A2, SLC5A8, SLC66A1, SLC6A1, SLC6A15, SLC6A19, SLC75A1, SLC7A7, SLC7A8, SLC8B1, SLC9A1, SLC9B2, SLCO1A2, SLCO1C1, SLCO2B1, SMAD1, SMAGP, SMC2, SMC6, SMIM14, SMIM19, SMIM7, SMPDL3B, SMYD1, SNAP29, SNCB, SNRNP200, SNRNP40, SNRPA, SNRPA1, SNRPB, SNRPE, SNRPG, SNU13, SNX2, SNX27, SNX31, SNX6, SOCS5, SOCS7, SORBS2, SOSTDC1, SOWAHD, SOX11, SOX2, SOX4, SPA17, SPAG7, SPATA17, SPDEF, SPMIP7, SPOUT1, SPPL3, SPRED1, SPTB, SPTBN1, SQSTM1, SRBD1, SRI, SRM, SRRD, SRSF1, SRSF2, SRSF6, SRSF9, SRXN1, SS18L2, SSB, SSNA1, SSR3, SSR4, SST, SSTR4, ST3GAL1, ST8SIA1, STAG2, STAMBP, STAP1, STARD13, STAT1, STAT6, STC2, STEAP2, STEAP3, STK25, STK35, STN1, STOML2, STPG1, STRIP1, STRN, STUM, STX2, SULT1C2, SULT6B1, SUMO3, SUOX, SUPT6H, SUPT7L, SYK, SYN2, SYNE2, SYNGAP1, SYNGR2, SYNPO2L, SYT12, SYTL2, TAF10, TAF5L, TAGLN, TAMALIN, TAMM41, TANC1, TAOK2, TAPT1, TARBP2, TAS2R1, TAT, TATDN3, TAX1BP3, TBC1D1, TBC1D24, TBCB, TBX22, TCEA2, TCEA3, TCIM, TCP11L2, TDO2, TEF, TEFM, TEKT3, TENM3, TENT5C, TERB1, TERF1, TESC, TEX30, TF, TFB2M, TFCP2L1, TFEC, TFR2, TGM5, TGOLN2, THG1L, THOC7, THUMPD1, TIE1, TIMCC, TIMM10, TIMM21, TIMM22, TIMM50, TIMM9, TK2, TLCD4, TLE1, TLR2, TLR7, TM2D1, TM4SF20, TM4SF4, TM7SF3, TMC3, TMEM101, TMEM116, TMEM132B, TMEM182, TMEM184C, TMEM196, TMEM198, TMEM200A, TMEM214, TMEM222, TMEM242, TMEM250, TMEM37, TMEM45B, TMEM53, TMEM86A, TMEM88, TMPO, TMPRSS13, TMPRSS2, TMSB4X, TMT1A, TNFAIP8, TNNC1, TNS2, TOE1, TOMM22, TOR2A, TOR3A, TOR4A, TP53BP2, TP53I11, TPD52, TPRG1, TRAF1, TRANK1, TRAPPC11, TRARG1, TRDMT1, TREX2, TRIM16, TRIM25, TRIM31, TRIM36, TRIM41, TRIM50, TRIM60, TRIM65, TRIM9, TRMT1, TRMT10C, TRMT2A, TRMT61A, TRMT61B, TRNT1, TRPV6, TSC22D1, TSC22D3, TSC22D4, TSEN54, TSHZ3, TSLIG3A, TSPAN1, TSPAN13, TSPAN17, TSPAN2, TSPOAP1, TSR1, TSR2, TST, TSTD2, TTC4, TTC9C, TTI1, TTN, TTPA, TUBA1B, TUBB4B, TUBE1, TUSC2, TWSG1, TXN, TXNDC11, TXNDC9, TYR, UBALD2, UBC, UBE2C, UBE2D1, UBE2G1, UBE2G2, UBE2W, UBXN2A, UCHL3, UCHL5, UCK2, UCP2, UCP3, UFC1, UFD1, UFM1, UGT1A1, UGT1A6, ULK3, UMPS, UNC119B, UNC13C, UNC5D, UNC79, UPK1A, UPP2, UQCC2, UQCC5, UQCRFS1, UQCRH, URB2, URGCP, USP16, USP21, USP45, UTP11, UTP14A, UTP15, UTP18, UTP20, UTP25, UTP4, UTP6, UTS2R, VAMP4, VAV1, VGLL3, VIM, VIPR1, VMA21, VMP1, VNN1, VPS13C, VPS26C, VPS36, VPS37A, VRK1, VTN, VWA5A, VWF, WARS2, WAS, WDFY2, WDHD1, WDR12, WDR26, WDR36, WDR4, WDR46, WDR73, WDR74, WDR75, WDR83OS, WIPI2, WNK1, WNT16, WNT7B, WSB1, XAF1, XIAP, XKR6, XPO1, YBEY, YDJC, YTHDF1, ZAN, ZC3H11A, ZC3H12B, ZC3H6, ZEB2, ZFAND2A, ZFAND5, ZFHX3, ZFHX4, ZFP36L2, ZFPM1, ZFTRAF1, ZFYVE9, ZMAT5, ZNF148, ZNF180, ZNF236, ZNF25, ZNF254, ZNF277, ZNF283, ZNF292, ZNF324, ZNF362, ZNF407, ZNF568, ZNF622, ZNF703, ZNF704, ZNF706, ZNF770, ZNFX1, ZNHIT3, ZPR1, ZRANB1, ZSCAN10, ZSWIM1, ZSWIM4
Column: pgen.1011992.s003.xlsx-Sheet1-Unnamed_10

Paper: PMC12758760
